Paper: PMC6048820 (part 1 of 2)
Gene lists read by software from the paper's tables and supplementary files (Rummagene). Names were converted to human gene symbols, whatever the organism studied; row order is not kept.

Column: 13059_2018_1457_MOESM1_ESM.xlsx-2_Single_SNP_meta-analyses-Unnamed_8
Caption: for Heart and Aging Research in Genomic Epidemiology (CHARGE) Exome-Chip EKG consortium (Additional file **1**)  Table S1. Cohort characteristics. Table S2. Single SNP meta-analyses. Table S3. Sex-stratified analyses. Table S4. SKAT analyses. Table S5. T1-burden analyses. Table S6. ADAMTS6 variant details. Table S7. Cardiac phenotype distribution in Adamts6 mutant mice. (XLSX 475 kb)
Genes (21): SIPA1L1, KLHL38, PRKCA, CRIM1, IGF1R, CCDC141, KLF12, TKT, DLEC1, SCN5A, TBX5, SETBP1, CASQ2, SENP2, NACA, GOSR2, SCN10A, HEATR5B, CAV1, MYH7B, SLC22A14

Column: 13059_2018_1457_MOESM1_ESM.xlsx-3_Sex-stratified_analyses-Unnamed_8
Genes (14): GOSR2, PRKCA, CAV1, CEP85L, SCN10A, SLC35F1, SCN5A, TBX5, KLHL38, SETBP1, SIPA1L1, DLEC1, ZHX3, CRIM1

Column: 13059_2018_1457_MOESM1_ESM.xlsx-4_SKAT_analyses-Unnamed_1
Genes (1015): FETUB, SEC62, TMEM121B, SPAST, POU2AF2, FBN2, PCDHA11, SERPINB6, DIS3L, WDPCP, CCL11, EXTL2, SLCO4C1, DCTN4, NCR2, POMT1, FARS2, DGKG, GPER1, BICDL1, CYTH1, GZMM, ABHD2, LMAN2, PLPPR3, CDK13, MEAK7, GFM2, GPSM1, HOXD8, SMAD1, NTMT2, KPRP, RGS9, TIGD7, SMIM14, DUOXA1, NAALAD2, ISM1, RMI2, UTS2, SP140L, CCL19, NXPE1, FEZF2, CALN1, TTC21B, GALNT18, KCNQ3, PUM3, CLEC3A, CASP8AP2, SLC9C1, NUP88, THNSL1, ADAMTS7, TBX5, MMS22L, LAMA2, SS18, PDCL2, ADGRG4, FICD, CMIP, TOGARAM2, ARMC10, MYT1, ARHGAP19, WAS, ARID4B, FAT2, CDCA4, KEAP1, ACYP2, LIPI, SMARCC2, TUBA8, OR8G5, TGM2, DBP, DKK1, ATP6V1C2, NEO1, CHN2, C1QTNF8, OR5W2, BCLAF1, HINT2, REM2, ZNF496, CCDC27, VGLL2, TRIM41, CD2BP2, SERPINE3, RABEP2, ASH1L, IPO13, P4HA2, ICOSLG, KIF1B, ATP2B1, BCORL1, OR10A7, SERPINE2, CFAP44, TYSND1, PLXNA4, ZNF33B, MTMR3, ARHGAP27, MCM8, HOXA9, LCLAT1, CFAP157, TXNDC9, CACNA1E, CANX, CDCA2, ZNF669, TMEM116, NIPAL3, DAO, ECHDC3, CCDC9B, PDGFRL, LPGAT1, TIMM10B, MTRFR, NELL2, DHX58, ARMCX1, LRRTM1, TNFSF15, TPSD1, CEP43, CIP2A, ATG16L2, ZCCHC14, ARID1B, PIK3R4, DTNA, RNF19A, CAMKK2, IRAG1, TENM2, AASDHPPT, ARID2, TSR1, NDUFB10, DNAH7, KRT33A, USP40, SIGLECL1, PTPRH, SLCO2A1, SYT5, OR4E2, NRBP1, BCL11B, DNAAF11, MLPH, SLC16A9, RIMKLA, FBXO8, ADGRG3, NRDC, MICU3, PNKP, SNRPA1, SPATA12, LRRC37A3, DHTKD1, BORCS5, SLC6A2, RPTOR, ITK, CFHR4, CYP4F8, CDKL5, NOXA1, OR5AU1, KHDRBS2, MECOM, SLC18B1, FBXW5, HCLS1, DCLK2, TELO2, LRRN1, DRD2, GPR50, LYSMD2, SCRG1, ATG16L1, PGM3, LMLN, DAAM1, TRIM22, SCNN1B, MRPS18B, BACE2, B4GALNT4, POMC, PHYHIPL, EPHX3, PRP4K, TRIM7, SSMEM1, CHRD, ACR, MROH7, CSRP3, RMDN3, CSNK2A2, CCDC116, TPST1, TMEM263, VCAN, CELA2A, CEP70, MYO18A, ZNF300, RFC1, SLC25A25, PTPDC1, OR52E4, HERPUD2, MXRA8, LSM14A, DBR1, NPFFR2, CACNA1G, MCM9, SLC22A13, TEAD3, TTC21A, PDRG1, LPA, GYG1, WFDC2, KCNH1, SST, SLC5A5, NT5C3A, CTSV, SLC32A1, GSTA2, CRYBG2, LZTFL1, ZC3H11A, MYLK, TAS2R60, NAP1L5, DNA2, SIGLEC9, ZNF521, EMP1, ITLN1, BMP5, PCDHGB6, SCAF8, OR5V1, REV3L, PUM1, OR2A25, JUP, IL21R, ZNF334, TEKT4, ASIC1, TGM1, OR52E6, AQP1, PAX5, RBPJL, INTS9, WDR55, TBX2, WDR24, POLR3G, ESRP1, FRMD6, ARSH, HS3ST4, RECQL, PMS1, ST14, OR10W1, LEMD2, GTF3C1, IFRD2, CRTAM, ZNF488, TCF12, GTF3C6, C1QTNF2, B3GNT4, SMARCD2, MTHFR, NUBPL, FAM169A, TMTC2, ZDHHC1, KLC4, SMPD4, LIF, ARG2, CDH5, AQP2, GLO1, SNX29, CCDC172, TTI2, TMC7, DDX54, ALPG, COQ10A, CXCR1, PRRX1, TREM2, ULK1, ADAM30, RPS6KL1, CPA2, RAB3C, TRAPPC12, TAF6, MAP3K2, MRC2, UBR4, TINAG, SLAMF9, RIOK1, OTUD4, MRPL12, EHBP1L1, USF3, BCKDHA, TTN, FILIP1L, CARF, YIPF1, ATP10D, TCAF1, TJAP1, PARP8, TYK2, ZIC1, CSAD, SPATA24, NEXMIF, H2AC15, RBM20, SCN8A, UHMK1, ARHGAP6, TAB1, BUB1, RNF217, SLC39A12, MEOX1, CRAMP1, ZFHX3, S100A5, OR52E8, HBEGF, RNF8, UIMC1, HNRNPLL, CFAP61, SYT14, AKAP19, PRDM1, HIP1R, KCP, ITCH, GPANK1, GPATCH2, LONRF2, TTC29, POP1, KRTAP13-1, PPFIA2, FBN3, SACK1G, VPS53, MT1F, BSG, IL10RA, TMEM106A, SMARCA1, ABCC2, MORC3, C22orf15, SLC41A1, CZIB, LY6K, AURKC, DEPDC7, UEVLD, GALNT2, TRIM8, DCLK1, GPR82, CD3D, CLEC4F, SNX14, LHFPL5, GLT6D1, PHACTR4, IFNW1, ACTL7A, CCDC167, CEACAM18, SLC4A8, RET, EPC1, AGTPBP1, FMNL2, NCAPD2, KSR1, TCAIM, MOCS1, RERG, PPWD1, FIMP1, KCNMB4, PROB1, TEFM, USO1, MED16, RBFOX1, CLEC6A, GRM8, B4GALT7, LIM2, UNC5B, CCNI2, KRTAP13-2, KIF2B, GNPTAB, BFAR, EMILIN1, C1orf216, NIBAN2, IL7R, FAXDC2, SART3, HLCS, ZNF354C, PDGFD, ZNRD2, LETM2, FRMD4B, BLOC1S5, G2E3, ASF1B, TTBK1, LMNB2, DAZL, MMP15, SLC22A24, CNNM3, SMAD6, RAD21L1, ACSM1, CTSZ, ALK, D2HGDH, CD36, MACF1, LAMB2, FAM178B, MYBL2, TTC17, ZW10, SERTAD1, IKBKE, PRKAG2, CUEDC1, PNMA8A, LRG1, THUMPD2, COL20A1, PPM1J, EVI5, TNRC6C, PKNOX1, LMOD2, C1orf50, PPIF, GALNT5, MET, ESM1, CYSLTR1, THAP3, TIRAP, FLT1, KCNN2, HK3, INPP5B, PARP14, CSPG4, PSMC5, RTL1, PHF19, PPP1R12A, OSTN, OR52I1, GPM6B, NKIRAS1, SLC8B1, CORIN, PRKCB, TTLL10, MIA3, SUGT1, HCN4, TPH2, NUP210, ASMT, COL12A1, LCN9, FAM171B, SPAG4, IQCF5, SMYD5, DAPK1, LMBRD2, CORO7, ATP5F1C, SHE, PGLYRP3, SLC22A17, ABAT, NKAPL, PSAT1, PCSK5, OMA1, GMPR, RALGPS1, HOXB2, TBX19, EPB42, MAGEA10, RHOT1, TMEM255B, INPP5A, EXOSC4, CASS4, CD99L2, MCM5, GLI1, FAM20A, DARS1, CABP5, GPRIN3, LRRIQ3, A1CF, OS9, CHCHD2, LINGO3, GATA4, GALNTL6, DDX60L, GTF2E2, CGN, SERPINA9, PCNX4, SLC26A2, AAGAB, IZUMO4, GALNT4, BRD1, MRPS14, SGCE, TIMM8A, CCDC63, GPATCH8, PRAG1, JAGN1, RAB38, TRIM39, TMOD3, TBX18, OLFML2A, HVCN1, CDPF1, HCST, CKAP4, NTRK1, FSTL4, GAS2L2, BBOX1, INTS1, KCNE2, WFDC6, FAM111A, LCK, OR4D5, SEC14L1, C1orf174, ZNF556, TMEM131, DLGAP4, RTP1, MPZL2, ARL6IP4, PPIH, CCL23, GALT, MARF1, ZNF160, CLDN20, ATG12, TMEM61, ZNF766, COL9A2, B3GNT3, TREH, RPS24, TSPYL1, PSMB9, MN1, MAP7, NPC1L1, FAM186B, RND1, LILRB1, EHBP1, SLC44A5, DIP2A, KLHDC8A, MFSD2B, EEF2K, TAB3, SMTN, RASAL3, KMT2C, KCTD3, LTBP2, ATPAF2, PPP1R14D, PROSER3, SSX5, GPR55, SRRM1, SLC15A3, BEND2, NHLRC2, SSBP4, NOP16, CC2D2A, PLBD1, CLDN22, ANO6, FLOT2, EVA1B, CLCA1, SGMS2, CMSS1, DLGAP5, SF3B1, ZNF263, MTHFD1L, SLC7A1, EPS15, PLCL1, COMMD7, CDH23, CXCR4, HINT3, HOXC12, HSDL1, GRM5, NPR1, HAUS2, ABCC1, PSORS1C2, ZNRF3, KCTD1, JPH2, TP53I13, GSTM2, RASGEF1C, TBX15, ZFYVE27, TIMM17A, ARHGEF38, ZKSCAN3, FPR2, GRXCR2, CDH18, HIGD1B, SNUPN, PGCKA1, COL18A1, WDR35, ZG16B, GFUS, ZMYND12, OR9K2, ABCA5, MAGED2, AIFM2, SLC2A14, MAPKAP1, SHLD2, WHR1, ARHGAP15, APOD, GSTK1, HSPB6, GGACT, ZNF595, CIAO1, BICDL2, SIGLEC15, RXRB, DENND2B, UBAP2L, POLK, OR7G3, BRME1, DOCK3, BGN, GPD1, RXFP3, MIS18A, GJB2, HUS1, CPEB1, POU4F2, CIB1, FGL1, ZNF362, ADAMTS6, ULK2, ARHGEF19, STIP1, ZFHX4, CLP1, STK31, IQGAP1, MIIP, KDM4E, OR8H1, INTS3, FRS3, CALHM5, MYORG, SIRT1, ZNF268, OPTN, PARP15, TCTN1, RRP9, NPC1, CACNA1S, RAVER1, ASPSCR1, WDR25, AXIN2, KRT4, CETP, LRRC31, TRIM58, CACNA2D4, TTC16, OSBPL5, WHAMM, SLC44A1, CYB561D1, RCC1, VCP, PLA2G2C, GPR75, RASGRP1, SMOX, OR5K1, CYP4A11, PRKDC, KRT34, HSD17B13, PCDHGC5, MCCC2, LYSMD1, PTPRZ1, ENAM, JCAD, WNK4, AARS2, TAAR5, SMIM8, TPBG, FCRL6, OR10H3, MBD4, ING1, EFS, HSD3B2, CPNE5, ABI1, TRIML2, CERS5, OR52A1, TTC33, AHSP, SNX1, PIP, DDX27, IMPA2, FITM1, LILRA6, AHRR, NXNL2, PPBP, WSB1, GPR180, KITLG, RAB40C, ECHDC1, SH2B3, DDX51, ROBO1, TAF1B, SCN5A, TOPORS, ZBTB7B, RP9, FURIN, UCK1, IL33R, TP53, GLB1L3, CLDN2, TFR2, OR4D9, SF1, OR12D2, SGSM1, OR10K2, MBOAT2, GUCY1A2, PDGFRB, FER, HAPLN1, DAP, IL17RE, SLC25A44, CAMSAP1, RASGEF1A, ZDHHC3, GATA5, RBM47, INKA2, DRC11, ATP10B, RAD54L2, HGF, BEND3, OXSR1, EIF4ENIF1, TKT, TIMCC, FAT3, KRT73, GORASP1, SULF1, LILRA3, TOM1L2, USP31, ARNT, L2HGDH, CER1, SERPINF1, GNL3L, PACSIN3, SLC26A9, VRTN, TRMT44, NUP93, SERPIND1, MROH2B, ZNF800, FAM3B, EEIG1, ALKBH1, ADORA3, CPSF7, MCL1, TMEM200B, ADAMTS1, TBC1D8, MNT, IKBKB, MFAP3L, C2orf80, CASP1, DPH2, MED7, FSAF1, POLI, SMTNL2, TIE1, TRMT10B, FAM151A, RAB36, TFRC, CEACAM6, COG1, CTDP1, ACAD8, CCR8, TEAD1, AICDA, ZNF382, SP7, ASPG, PLIN4, SGMS1, CC2D1B, KRTAP19-7, ZNF425, PRKG1, PARP3, KANK1, ASXL2, CUL4A, ZNF138, ZNF805, SAPCD1, RO60, PLCG1, PTPRN, TMEM74B, AGBL5, NAPRT, PIAS3, PPME1, RFXANK, OR8D1, OR4N5, PTPRC, CEP76, TM2D3, IGFALS, USH2A, RC3H1, SLC5A9, METTL18, GUCA1C, COG3, LHPP, SLC30A5, TMEM220, PPP2R5B, FANCB, ABRAXAS2, ERCC8, HMGCR, FOXRED2, FLRT3, UMODL1, H4C3, THADA, CLPSL1, RAB3D, AGAP2, ISOC2, GABRA4, ISX, SLC39A10, MCM7, MDH1B, FHOD3, AMZ1, WDR7, NTS, LRRN2, IL18RAP, ACE2, MAP3K8, LMF1, NBEAL2, ASIC4, SCN11A, TEX264, DBNL, MAMSTR, PLEKHA8, ST6GALNAC5, MIOS, ZNF14, IFI27L1, IGSF11, FAM181A, POTEA, ARHGEF12, EXT1, THAP1, SNCG, RTN1, BASP1, ATP5MF, ZYG11B, RNF111, HBD, KCNH3, SLC40A1, AFMID, LAMB4, IL6, CCDC60

Column: 13059_2018_1457_MOESM1_ESM.xlsx-4_SKAT_analyses-Unnamed_7
Genes (1020): CEP76, SLC5A9, TOM1L2, MAMSTR, TAS2R60, FAM169A, AGTPBP1, DTNA, RECQL, MED16, KCNH3, OR5K1, NELL2, CEP70, SHE, MCM5, IKBKE, CAMKK2, AHRR, BCLAF1, CHCHD2, CER1, TIMM10B, EPS15, MTHFD1L, TIMM17A, KCNH1, EVI5, ATPAF2, PLCL1, ZNF263, BGN, KITLG, SCN11A, KRT73, KCTD1, EEIG1, ZNF488, SGMS2, PSMB9, ACSM1, GORASP1, HSDL1, SP140L, KCNQ3, PGM3, MLPH, FAM181A, TIGD7, SHLD2, NXNL2, NUP93, BEND3, TBX18, DDX51, TRIM58, LHFPL5, IL7R, MPZL2, CCNI2, ARHGAP27, KLHDC8A, CERS5, UNC5B, MEOX1, LETM2, CLEC6A, MET, OR52E4, HNRNPLL, ASXL2, GFM2, LAMB4, ZFYVE27, RTL1, ING1, UBAP2L, LRG1, SS18, HOXC12, MTRFR, TRIM7, DCLK1, B3GNT3, OR8G5, TIRAP, ISX, POLI, CYTH1, THAP1, BBOX1, SERPINB6, DDX27, C1orf174, SIGLEC9, RERG, OR9K2, MICU3, GATA4, GRXCR2, RIMKLA, JPH2, HBD, CORIN, UTS2, ATG16L2, GTF3C1, RET, PCSK5, RTP1, MIIP, CYB561D1, PKNOX1, SMTN, TP53I13, GRM5, AIFM2, TMEM61, SNRPA1, WDR35, USO1, CANX, MBD4, NXPE1, EMP1, ALKBH1, SSX5, SERPIND1, BUB1, WHAMM, PRKCB, DRD2, TYSND1, DCTN4, PHYHIPL, TLL1, FSAF1, PTPRH, DRC5, SLC18B1, NDUFB10, NOP16, HAUS2, ADAMTS1, KCP, NUP88, SLAMF9, TBC1D8, THNSL1, AHSP, PDCL2, FOXRED2, JUP, PPP2R5B, TMEM255B, RASGEF1A, GALT, HOXA9, FAM151A, ARNT, PCSK9, RAB40C, ZNF669, TCAIM, KCNMB4, ADGRG3, OR8H1, MROH2B, SLC30A5, HVCN1, RAB3D, MRPL12, NAALAD2, IGFALS, SIGLEC15, LMBRD2, TEX264, SMYD5, HSPB6, FCRL6, TIE1, AKAP10, REV3L, KRTAP13-2, ERCC8, MAP7, FAXDC2, SCNN1B, SLC40A1, FAM111A, RNF8, CALHM5, SLC6A2, PTPRN, KMT2C, HAPLN1, L2HGDH, RNF213, PPP1R12A, TNFSF15, ADAMTS7, BRD1, WDR55, NPC1L1, MRC2, RBPJL, OR10H3, SERPINE2, HINT2, PTPRC, SMIM8, TICRR, ZNF138, ARID4B, VGLL2, AARS2, POP1, RPS24, RND1, NEO1, MN1, CYP4F12, SH2B3, CXCR1, CEACAM6, IL6, POMC, SMIM14, RNF111, EXT1, LINGO3, OR4D5, RASGRP1, ANO6, ECHDC1, RFC1, RXFP3, KRTAP19-7, POLR3G, DDX60L, CASP1, SART3, AICDA, TMEM200B, MDH1B, PPIF, PDGFRL, SLC22A24, KEAP1, AMZ1, RBM47, IL21R, FSTL4, DHX58, HUS1, OR7G3, ATP2B1, DCLK2, PLXNA4, FAM178B, ROBO1, PSAT1, FRMD6, SLC7A1, LYSMD1, PTPDC1, BCL11B, REM2, CMIP, FBN2, CEP63, DAZL, ZNF382, TUBA8, AQP2, GUCA1C, PROB1, TTC33, GTF2E2, HSD17B13, PLBD1, INPP5A, SLC2A14, PRKG1, ESRP1, UIMC1, ARMC10, IZUMO4, CDCA2, CXCR4, HCLS1, RP9, ACTL7A, CD3D, ARID1B, GALNT4, SERTAD1, CDCA4, SEC14L1, CCDC60, MTHFR, OR5V1, AKAP19, TNRC6C, GPM6B, STK31, MAP3K2, PPWD1, MIA3, USF3, PROSER3, AFMID, CCDC172, GTF3C6, ZNF160, FRMD4B, RBM20, ST6GALNAC5, CIAO1, FIMP1, CISH, OR52I1, TEFM, CCR8, CELA2A, CCL19, BACE2, PPFIA2, RAD54L2, RNF217, TMEM220, ASF1B, MROH7, NCAPD2, TCAF1, GALNTL6, TIMCC, WAS, LHPP, SLC4A8, MYO18A, OLFML2A, SPATA12, ARHGEF12, EXTL2, COG3, RO60, LIPI, MIS18A, CACNA1E, ADORA3, CTSZ, PIK3R4, SLC32A1, BCORL1, TMOD3, SGCE, HINT3, KCNE2, POLK, OSBPL5, MFSD2B, HERPUD2, METTL18, DARS1, PRRX1, EMILIN1, OS9, EFS, OR4D9, COL9A2, NAP1L5, TBX19, CYSLTR1, KPRP, CDH5, ZKSCAN3, OR2A25, DIS3L, NKIRAS1, FILIP1L, ECHDC3, FARS2, CSAD, WFDC2, CACNA1G, MAGED2, LRRN2, COL18A1, TXNDC9, HMGCR, RAB3C, KANK1, EHBP1, FLRT3, OR12D2, CSRP3, OR4N5, GPATCH8, ZNF800, VPS53, ARHGEF38, NHLRC2, GALNT18, INPP5B, TPST1, GATA5, CIP2A, TTC16, BICDL2, WDR25, WDPCP, INKA2, AASDHPPT, D2HGDH, PIP, TBX15, CCDC63, TMEM131, SMTNL2, ZDHHC1, MECOM, TMEM121B, MXRA8, ARHGEF19, P4HA2, UBR4, TEKT4, LY6K, LCN9, ASMT, NUP210, FBXW5, GUCY1A2, NIBAN2, SLC5A10, LIF, FMNL2, PMS1, LILRA6, SST, RC3H1, CTSV, CDPF1, PTPRZ1, IL10RA, USH2A, DBR1, NBEAL2, CAMSAP1, ST14, SLC39A12, ULK1, ZMYND12, TREH, NPFFR2, PRMT5, MEAK7, RPTOR, TAAR5, GPER1, WDR24, TJAP1, TTBK1, TAB1, GPSM1, SMOX, ZNRD2, THADA, TOPORS, SERPINF1, STIP1, CFHR4, SIGLECL1, MMS22L, CLMP, BASP1, SGSM1, SIRT1, PARP8, CRYBG2, SERPINE3, GZMM, RASGRF1, C1QTNF8, GMPR, THAP3, IFNW1, SNUPN, ZG16B, LMF1, FICD, BRME1, CDKL5, FPR2, CEP104, C22orf15, GPANK1, OR52E6, SYT5, ATP5F1C, RALGPS1, ABRAXAS2, CASP8AP2, KRT33A, SNCG, GYG1, CLPSL1, GALNT5, AURKC, SLC9C1, EPB42, POTEA, NRDC, SCN8A, OTUD4, PSORS1C2, PGLYRP3, FGR, SPATA24, PHF19, CUL4A, SMAD1, OMA1, MFAP3L, JCAD, RGS9, TBX2, GPD1, DNAAF11, ZNF425, DBP, KDM2B, POU2AF2, IQCF5, NTS, CORO7, CLDN2, S100A5, MYBL2, NIPAL3, PARP15, HGF, TUBA3C, ATP6V1C2, ATP10B, GPR75, RNF19A, WNK4, GRIK5, HLCS, GPR82, LMLN, KCNJ1, MAGEA10, ARHGAP15, SLC22A17, POU4F2, LRRTM1, GPR55, DKK1, TRMT10B, LIM2, TEAD3, BEND2, FLT1, CTDP1, CCDC9B, ASPG, TSPYL1, TSR1, FBXO8, WHR1, TENM2, DGKG, ICOSLG, GGACT, TMEM263, UEVLD, ISOC2, FAM171B, RXRB, CNDP2, PARP3, AQP1, RMI2, CIB1, SLC25A44, SLCO4C1, KRTAP13-1, TTC17, BORCS5, RBFOX1, COL20A1, FRS3, GNPTAB, AGAP2, INTS1, SSBP4, GLB1L3, TIMM8A, TINAG, CYP4F8, CLDN22, RTN1, TRIM39, JAGN1, MUSTN1, CC2D1B, THUMPD2, MTMR3, COQ10A, ZNF362, MYT1, OR10K2, GAS2L2, ULK2, GLO1, RABEP2, TGM1, TAB3, MOCS1, CPNE5, KLC4, DLGAP4, CASS4, WDR7, OR5W2, USP31, CLP1, BICDL1, TYK2, LILRB1, MYLK, PCDHA11, LONRF2, ASIC4, SMC6, TREM2, ALK, SAPCD1, FAM20A, ZNF334, CPEB1, CEP43, SLC41A1, SGMS1, MORC3, FGL1, SLC5A5, CPA2, SPAST, OXSR1, IRAG1, OSTN, EEF2K, CNNM3, H4C3, CALN1, H2AC15, ASIC1, LMNB2, PPP1R14D, LMOD2, SULF1, TTI2, HIGD1B, CLEC3A, COMMD7, GPRIN3, PLPPR3, INS-IGF2, RAB36, CC2D2A, ZCCHC14, MCM9, LRRC14, IFRD2, GNAI3, GALNT2, TMTC2, SLC44A1, TFR2, SLC16A9, ZFHX3, GRM8, PRKAG2, RIOK1, NAPRT, ZNF805, EVA1B, ABAT, CEP85, C1QTNF2, ATP5MF, SLC25A25, KIF2B, AXIN2, C1orf216, GSTK1, PHACTR4, ZW10, SCAF8, ACP6, ADAM30, FANCB, MED7, HIP1R, LEMD2, CACNA1S, CCDC116, TOGARAM2, SLCO2A1, MARF1, OR10W1, KRT4, KRT34, HK3, MCCC2, NT5C3A, PPBP, TCF12, FER, DNA2, UHMK1, ZNF766, AGBL5, IL18RAP, CLEC4F, MAP3K8, GJB2, WFDC6, GSTM2, SNX14, GLI1, ACAD8, COL12A1, HSD3B2, LRRIQ3, FBN3, MIOS, SCRG1, ACR, CARF, ZNF521, RAD21L1, TMC7, IL33R, FLOT2, PRKDC, CCL23, DHTKD1, DIP2A, ZFHX4, TGM2, CRTAM, TEAD1, RCC1, SERPINA9, CABP5, CLCA1, HOXB2, KHDRBS2, VCAN, GSTA2, SLA2, ITLN1, OR5AU1, TKT, ZNF556, CCL11, GLT6D1, CFAP44, OR8D1, LPGAT1, CD99L2, ZNRF3, EIF3G, ZNF354C, NPR1, KCNN2, OR4E2, UCK1, ATG16L1, NOXA1, DAPK1, TTC29, OR52E8, ATP10D, ABCC2, C1orf50, TRIM41, BLOC1S5, EHF, ZNF496, DUOXA1, HTR6, RRP9, DIPK1C, CZIB, DEPDC7, TBX5, HCST, CPSF7, EIF4ENIF1, G2E3, DAAM1, MT1F, RHOT1, TTC21B, ISM1, KDM4E, VDR, IMPA2, SYT14, HOXD8, PRP4K, INTS9, TMEM106A, MAPKAP1, ESM1, HBEGF, ARHGAP19, DPH2, NRBP1, TCTN1, ATG12, EXOSC4, SF1, NKAPL, IFI27L1, DLGAP5, GABRA4, GFUS, B4GALNT4, ADAMTS6, PCDHGC5, UMODL1, DOCK3, CCDC167, NEXMIF, LSM14A, IKBKB, FURIN, PDGFD, PACSIN3, SSMEM1, CYP4A11, TRMT5, SMARCC2, SLC26A2, UQCRB, SLC8B1, CDK13, TRIM8, FAT2, TPH2, GPR50, OPTN, LCK, IQGAP1, AAGAB, ZMAT4, PRAG1, MYORG, LTBP2, TELO2, YIPF1, PCDHGB6, MCM8, CCDC27, SEC62, PUM3, ARID2, BSG, PAX5, CRAMP1, PRDM1, TRMT44, PDGFRB, PPM1J, ZNF33B, DBNL, LILRA3, CFAP157, CACNA2D4, ARHGAP6, RASAL3, FEZF2, ARMCX1, CLDN20, B4GALT7, TM2D3, FAM3B, GUK1, BCKDHA, CDH18, FAT3, TPSD1, DDX54, MNT, ZBTB7B, RASGEF1C, HS3ST4, LRRC31, SLC15A3, RFXANK, PCDHB9, VRTN, CMSS1, LPA, ZDHHC3, MRPS18B, PGCKA1, SLC44A5, ARL6IP4, WSB1, PCNX4, CUEDC1, EPHX3, CSPG4, C2orf80, ABCC1, SNX29, TRAPPC12, SLC39A10, SP7, DLEC1, DAP, ARG2, BFAR, BMP5, ZNF14, NTMT2, PNKP, ENAM, PLEKHA8, POMT1, ADGRG4, ZNF268, DRC11, KSR1, NTRK1, MBOAT2, PLIN4, GPR180, SLC22A13, TPBG, OR52A1, TRIM22, A1CF, PDRG1, NPC1, CGN, RAVER1, CEACAM18, SMARCA1, HCN4, CHRD, STPG3, SRRM1, LAMB2, ZNF595, CFAP61, TAF6, ALPG, GNL3L, LAMA2, MCM7, PSMC5, ZNF300, NCR2, RAB38, CETP, GPATCH2, AVIL, RPS6KL1, KIF1B, CD36, CD2BP2, DENND2B, B3GNT4, LYSMD2, SMAD6, PLCG1, PPIH, LZTFL1, ARSH, ZC3H11A, IL17RE, ABCA5, IGSF11, TTN, FHOD3, FAM186B, USP40, COG1, ACE2, CHN2, SACK1G, PNMA8A, ANAPC7, MMP15, LRRN1, TRIML2, SCN5A, LRRC37A3, ACYP2, IPO13, NUBPL, FITM1, ASH1L, TAF1B, TTLL10, OR10A7, EHBP1L1, LMAN2, SF3B1, TMEM116, SLC26A9

Column: 13059_2018_1457_MOESM1_ESM.xlsx-4_SKAT_analyses-Unnamed_13
Genes (769): KCNH8, LTO1, NAALAD2, IRF5, EFCAB7, GML, FAM167A, ZBTB25, PAG1, ACP6, RBM47, KIF2B, GSTM2, HOXC12, PIK3R4, ITLN1, GUCA1C, HEXB, ZNF507, B3GALT1, TIMM17A, A1CF, CGN, CRTAM, VSX2, ASH1L, TEAD1, MAP9, CZIB, TTC33, GLIS3, CDH19, OR4D9, CSF1, TTI2, ANO6, UHMK1, ZW10, RNF146, ULK2, KDELR2, GPR21, GLB1L3, CALN1, CCDC9B, DPH2, ARMC3, BTBD8, TTN, EFS, TSPAN15, KIF1B, CCNI2, CLEC4F, JPH1, HELZ, BBOX1, FAM217A, NHLRC2, LRRN2, RNF217, MAGED2, DLGAP4, MPP3, SLC39A12, VRTN, EFCAB5, THAP1, RIMKLA, MYORG, NELL2, RRP9, MIOS, DRD2, HMOX2, EPS15, TIMM10B, AGMO, CHN2, CD86, KRTAP13-1, LHFPL5, SNRPA1, NUP88, MATN3, CMTM5, PALM2AKAP2, UBAP2L, SCN5A, CMPK2, CORIN, EEIG1, SCAF8, TBX5, UCK1, SLC25A44, TUB, FBXO47, NPC1, MCM8, COL9A2, GCNT2, PHLPP1, APBB3, OR5V1, SRPK2, RAB3D, CLP1, NDUFB10, MCM7, PPP2R5C, IGSF11, GUCY2F, AKIP1, TBL3, CSRP3, B4GALT7, OR52E6, REV3L, UIMC1, AVIL, PTPRH, OR10H3, ALDH3A2, FAT2, DMRT1, PHF19, MAP3K8, POLK, MEP1B, OR5W2, FANCB, SLC4A5, RSAD2, HK3, SST, PMS1, LRRC37A3, LRRN1, POMC, SCRG1, SLA2, SBSN, ATP6V1C2, CEACAM6, PM20D2, MELTF, CDCA2, DDX27, RTL4, FLT3, TMOD3, MICAL2, TOP2A, TAAR5, RND1, MED26, ELK1, MAPKBP1, FAM186B, HAPLN1, GALT, STK31, ALPG, RNF170, PRKAG2, TAF6, DGKG, NEO1, MBOAT2, HCST, LMOD1, VPS53, GAS2L2, JPH2, MBD4, KIF4B, GYG1, CFAP157, CDC42BPA, EXT1, ATP5MF, PRAG1, AASDHPPT, SLC26A7, COG1, TREM2, ZNF624, PALB2, RBPJL, UBAP2, SSTR1, MRPL45, ARHGAP45, KDM3A, ADTRP, CADPS, OLFML2A, IRX2, GAL3ST4, IFRD2, ACSM1, MTNR1B, FAM3B, ESM1, PSMC5, SNUPN, SLC52A1, TFPT, IKZF3, DRC1, DAAM1, POLR1A, WDR35, EXD3, TRAPPC12, BTAF1, C1QTNF2, FSIP2, VDR, FRMD4B, MICU3, NT5C3A, OR6X1, DSN1, RIOK1, ADGRG1, CYP4A22, BNIP5, UNC5B, HOXB2, PHACTR4, EME2, EP400, FCRL6, NHSL1, OR52I1, CLPSL1, KCNQ3, SYTL2, CHKA, POLR3G, CDH18, AQP1, PDE6B, POLI, ZNF846, SMC6, LRRC32, TBX2, STRN3, ZNF296, NAPRT, MEI1, THRAP3, ZNF610, CDH5, DNLZ, NIBAN2, OSBP, AKAP7, XIRP1, GRIN2A, FITM1, RFXANK, EIF3G, CPSF1, AXIN2, MRPS18B, FPR2, MACC1, RFX1, TNK1, WHR1, GNAI3, TIE1, EMP1, KLHDC8A, OMA1, GPR61, RBFOX1, CD44, OR4D5, OR4N5, LMF1, HIPK2, TPST1, CEP70, TRIM58, AARS2, SEC62, OR12D2, PLCD1, PRKCZ, XKR6, ARID2, GAB2, DCTN4, MAST4, CTSV, TEKT1, BST1, KHDRBS2, PSAT1, COL24A1, TRAK1, CYTH1, AVPR1A, BEND7, INS-IGF2, SMYD5, INTS1, CCNH, KCTD8, PRR27, ARHGAP18, ZNF18, ARHGDIG, ACTL7A, ABCC8, DRC5, CRBN, OR10K2, DYRK1B, PARP3, FKBP5, TAB1, MN1, PPIH, PRRX1, SMARCA1, EHBP1L1, EHBP1, RPN1, TOM1L2, BBS12, FBLN7, DRC11, ARNT, SP7, TYK2, CIAO1, DAP, ZBTB32, ARMC10, ARHGEF17, RASSF9, PARVG, CDH24, SMIM8, CEP63, SLF2, DNAJC2, ASNSD1, FHOD3, CLDN2, CMSS1, SIGLEC15, CD36, TBL2, MORC3, TSR1, WSB1, SERPINA9, GRXCR2, CLASP2, LHPP, TEX264, ZFX, OR4F6, OSGEP, FGR, ABCC1, EVI5, PPFIA2, FER, MXRA8, ISX, SHROOM3, RPS6KL1, MYT1, ZNF461, SERPINE2, RHPN1, FSTL4, KIF11, GPM6B, PCNX4, OTUD4, NOS2, RPL3L, SLAMF1, IRAG2, SLCO1A2, KANK1, DNAH17, ATP5F1C, BCLAF1, GALNT2, TAS2R5, IL18RAP, ACAA2, CASP1, PHF20, OR52A1, GFUS, WDR7, SLC4A9, C6orf89, CC2D2A, PAPPA2, TBX15, RNF111, TRIM8, ROBO1, TSC2, CXCR4, TNRC6C, PTPDC1, OR6K2, HOXD8, HEMGN, NPFFR2, MAL, MYLK, POP1, SLC5A10, RAD51B, GMEB2, TRMO, RET, TUBA3C, RHOT1, LILRA6, STRC, PRMT5, DYNC1LI1, PRNP, ARVCF, RFC1, B3GNT3, TRAF5, C4orf17, NR5A2, SYT5, BGN, MRFAP1L1, ZMAT4, LMOD2, TTC17, RBM12, PCDHGA12, PTPN9, PLEKHA8, CBLL2, SLC44A5, SERPINE3, TGM1, CCDC88B, TUBA8, CYP4F12, FARS2, USP40, DENND2B, TMEM200B, RNF19A, OR14I1, MRPS24, RPTOR, ZNF468, TRIML2, KRT4, PTTG2, PRDM1, ZNF521, NEK4, ZKSCAN3, IFRD1, REM2, EVA1B, DLEC1, TYSND1, CENPK, RYR2, MPI, NFKBIB, C1orf174, PIWIL3, CEP85, SLC30A5, AAGAB, RABEP2, DTNA, DEPDC7, MCM5, GCC1, ADGRG3, EPB42, FBN3, TPP1, GPRIN1, PDRG1, CYP4A11, RP1L1, EEIG2, RAB38, RNASE7, SNAPC2, AMZ2, PIP, PGLYRP3, DCLK2, SETDB1, HSD17B11, HCLS1, NPR1, ADAMTS6, SLC35E4, GLO1, TMEM263, AMZ1, OR9K2, SYNE2, TBX18, BFAR, TRIM6, HSPB6, ST14, OR6A2, SNCG, MRPS27, CD163L1, AURKC, ZFHX3, HMGCR, USB1, FLRT3, COMMD7, CCDC40, OR14A16, KLC4, PPP1R12A, ASIC4, SPAST, ERCC8, TFCP2L1, C1orf216, WDR55, SLC1A5, PSMB9, SMAD1, SYTL5, ANXA6, SPATA12, PRP4K, OGFR, CUEDC1, CPSF7, SCUBE2, CEACAM5, PTPRZ1, SLC2A14, ANKRD13A, TTC12, DNAJB2, AP4B1, MTHFD1L, EXOSC4, ASXL2, CAMKK2, SCN8A, DENND5A, ST6GALNAC5, CPA2, LMAN2, NCAPD2, DDX60L, EHF, GPD1, PUM1, SULF1, GTF3C1, ISM1, SRSF4, SSPN, LSM14A, BORCS5, ZCCHC14, MTHFR, MAMDC2, GMPR, LAMA2, COQ10A, SERPINF1, SLC5A12, NKAPL, ZNF14, DHTKD1, C8G, RLN1, TRPM4, CSAD, MLLT3, NTMT2, EEF2K, TRIM7, COX16, GRIK5, PKNOX1, TGIF1, TMEM61, PDGFD, CCR1, GTF2E2, ZNF80, OR10A7, DARS1, PCDHA11, NUP93, SNX14, POU4F2, LETM2, MNT, ACTN3, APLF, RO60, FBXO8, USP32, FAM184B, MAT2B, RBP2, CTSZ, CEP43, FRS3, C1QTNF8, BICD1, TPTE, ZBTB7B, TRMT5, TM2D3, COG3, SS18, CYP4F22, PIWIL1, ARRDC3, GPR39, AIFM2, CSPG4, PLBD1, RFPL1, OR8D1, METTL18, CLEC6A, TFR2, SRRM1, YIPF1, CCN4, ZNF592, INPP5B, FANCF, TMEM106A, RERG, SPTY2D1, WDPCP, DHX58, SMIM14, NXNL2, PELP1, GPR75, ADAM30, RASAL2, CCDC136, EIF4ENIF1, PSMB6, CCDC93, OR6K3, H4C3, ASPG, HINT2, DPP8, COL1A2, DDX54, SEMG2, SATB1, MPZL2, TPH2, LMNB2, ZNF800, KCTD1, GRM8, HMX2, ADAMTS1, DAZL, WDR88, SLC15A3, EQTN, RAB3C, NRDC, PTPN13, AQP2, AGBL5, PPP1R7, KRT83, NRBP1, SMAD6, TEAD3, DAPK1, NOL8, NWD1, FAAP100, BSG, PPIF, OR5AU1, BCKDHA, SMCR8, CLDN16, SEMA6C, BICDL2, HK2, LRRC14, RHCE, SLC22A24, PUM3, CETP, GSTM5, RFTN1, PARP8, ZNF556, CHRNA1, MTRFR, CARD6, KEAP1, UQCRB, SGCE, DDX51, GSS, NIPAL4, NPR2, TINAG, FOCAD, PDGFRB, CORO7, ISOC2, DCTN6, MROH2B, FEZF1, HGF, JAGN1, ZNF311, C14orf93, TEKT5, SPP1, DAGLB, ZNF835, HSF4, SLCO2A1, SYT14, CISH, OR7G3, TPBG, MPP4, ZMYND8, CAMTA1, CDK13, GORASP1, RNF180, FSAF1, ZNF510, RTN2
